Paper: PMC6409045
Source: Rummagene, which extracts columns of genes from supplementary tables. Genes are given as human symbols even where the study used another organism, and not in the table's order.

Column: MI2019-6085801.nxml--Gene
Caption: Thermal Cycler Dice Real Time System (Takara Bio) with the primer pairs listed in **Table 1**  List of primers used for RT-qPCRIL37RHPRTDEFB4DEFB103S100A7S100A8S100A9S100A12
Genes (6): HPRT1 IL37 S100A12 S100A7 S100A8 S100A9
